Paper: PMC11261973
Gene lists read by software from the paper's tables and supplementary files (Rummagene). Names were converted to human gene symbols, whatever the organism studied; row order is not kept.

Column: nihpp-rs4714050v1.nxml-Table_1-Name
Genes (6): MGP MMP2 TIMP3 FN1 MYOC TRPV4
